Paper: PMC4496857
Source: Rummagene, which extracts columns of genes from supplementary tables. Genes are given as human symbols even where the study used another organism, and not in the table's order.

Column: 12864_2015_Article_1723.pdf-1-Gene; 12864_2015_1723_MOESM1_ESM.docx-1-Gene
Genes (6): KLHL7, RHO, TOPORS, RP1, PRPF31, RP2

Column: 12864_2015_Article_1723.pdf-3-Gene; 12864_2015_1723_MOESM1_ESM.docx-2-Gene
Genes (5): PRPF31, PRPH2, EYS, PDE6B, USH2A

Column: 12864_2015_Article_1723.pdf-6-Gene
Genes (32): NR2E3, IDH3B, KLHL7, CERKL, PRCD, DHDDS, FAM161A, LRAT, PDE6G, PROM1, PDE6A, CLRN1, ABCA4, MERTK, GUCA1B, PRPF31, NRL, CRX, PRPF3, CA4, PRPF8, CRB1, FSCN2, BEST1, PDE6B, EYS, PRPH2, CNGB1, CNGA1, IMPDH1, ARL6, IMPG2

Column: 12864_2015_Article_1723.pdf-7-RBP3
Genes (18): RPGR, TULP1, RPE65, TOPORS, RP1, RGR, TTC8, RDH12, ZNF513, RLBP1, SAG, RP2, USH2A, RP9, SPATA7, SNRNP200, RHO, SEMA4A

Column: 12864_2015_1723_MOESM1_ESM.docx-3-Gene
Genes (8): RHO, PRPH2, PDE6B, KLHL7, USH2A, EYS, PRPF31, RP2
